Paper: PMC6962646 (part 6 of 15)
Source: Rummagene, which extracts columns of genes from supplementary tables. Genes are given as human symbols even where the study used another organism, and not in the table's order.

Column: mmc2.xlsx-StemCell_Genesets_2018-Unnamed_161
Caption: (Figure S6C). Direct, pairwise comparison of gene set enrichment analysis (Schwarzer et al., 2017) (**Table S3**)  Table S3. Gene Sets for Gene Set Enrichment Analysis
Genes (57): ARPC5, ARX, BRI3, BST2, CD47, CDK16, CFAP91, CHAF1A, CHORDC1, CMTM1, CPS1, CST3, CYTL1, DAAM1, DCAF1, DOP1B, DPY19L3, ESCO2, ETFB, FGFR1, FLT4, FXYD6, GCSH, GUCY1A1, IFT54, JHY, KCNK2, KLHDC8B, LAT2, LYZ, MAP3K12, MCM10, METTL1, MMP9, NEUROG2, NPM2, PAQR4, PLAGL1, PLCB1, PODXL, RANBP2, RPL6, RPS6KA2, RXRG, SDC1, SEC31B, SERAC1, SNN, STIM1, SUB1, TBC1D8B, TCERG1, TNP2, TRIR, UPB1, VNN1, YBX3

Column: mmc2.xlsx-StemCell_Genesets_2018-Unnamed_162
Caption: (Figure S6C). Direct, pairwise comparison of gene set enrichment analysis (Schwarzer et al., 2017) (**Table S3**)  Table S3. Gene Sets for Gene Set Enrichment Analysis
Genes (54): ADHFE1, AKAP19, ALKBH2, ANK3, BAG1, BCAM, CCNY, CHST8, CLTRN, CYP2S1, DBN1, DLX6, FAM3C, FKBP1B, FKBP5, FOXA1, FOXF1, FZD3, GSDMD, GUCY1A1, ICA1, KIF4A, LAMTOR2, LGALS9, LIMA1, LRTOMT, MANSC1, MTRR, MTX1, MXD1, NEUROG1, NT5E, NUMB, PPID, PTPN13, RAP1B, RASGRP1, RBPMS, RNF13, SEC61A2, SELENOM, SIGLEC5, SLC22A3, SLC25A42, SLC38A10, SNTA1, SNTB1, SPTA1, SYNE1, TFPI, TGIF1, TRAF3, TST, VRK2

Column: mmc2.xlsx-StemCell_Genesets_2018-Unnamed_163
Caption: (Figure S6C). Direct, pairwise comparison of gene set enrichment analysis (Schwarzer et al., 2017) (**Table S3**)  Table S3. Gene Sets for Gene Set Enrichment Analysis
Genes (51): ACSM3, AFF3, ANKRD34C, APOBEC3F, ATL1, ATP6V0B, BHLHE22, BMP8A, C1QTNF4, CCDC136, CCM2, CEP68, CRIP1, DCBLD1, DMKN, DYNLT5, EIF4E3, EVI5, EXOSC8, FEV, FOXA2, GABBR2, GABPB2, HLA-DPB1, IL2RB, IMPA2, LGALS1, LRRC34, METTL5, MYO7B, NAAA, NEUROD2, PDE8A, PELI3, PPOX, PPP1R7, PPP2R2A, PTH2, SCARB1, SELENON, SELP, SLC2A4, SNX10, SNX21, SPON1, STON2, SUSD4, TTK, UBR5, VDR, ZNF83

Column: mmc2.xlsx-StemCell_Genesets_2018-Unnamed_164
Caption: (Figure S6C). Direct, pairwise comparison of gene set enrichment analysis (Schwarzer et al., 2017) (**Table S3**)  Table S3. Gene Sets for Gene Set Enrichment Analysis
Genes (53): AGRN, ARHGAP32, ATOX1, C5AR1, CAPN3, CCDC30, CCND2, CCR2, CDC50B, CKS1B, CP, DCBLD2, DDX60L, FANCL, FOXB2, GABARAPL1, GABRQ, GCM1, GDA, GSX2, HDAC9, HEATR1, HSH2D, ICOSLG, ITPKA, KBTBD12, KIF11, MAD2L1, MAGED2, MAT2B, NCS1, NT5C3A, OR5M3, PNISR, POLR2G, PPP2R2A, PRMT2, PSMA2, R3HDM4, RAB27A, RAD51D, RIMS3, SERPINF1, SERPING1, SLC3A2, SPO11, SPRR2B, SSPN, ST18, TBR1, UNG, VIPR2, ZBTB24

Column: mmc2.xlsx-StemCell_Genesets_2018-Unnamed_165
Caption: (Figure S6C). Direct, pairwise comparison of gene set enrichment analysis (Schwarzer et al., 2017) (**Table S3**)  Table S3. Gene Sets for Gene Set Enrichment Analysis
Genes (54): ADCY4, ANGPT2, BASP1, BST2, C12orf76, C1orf53, C6orf62, CBLN1, CCDC138, CTSZ, DCXR, DPP4, ERBB3, FKBP9, FOXC1, HK2, HOXA2, IER3, IFI44L, JAG2, KCNQ5, KLF8, LAMC1, LAPTM4B, LGALS2, LRBA, MCM4, NAGS, NKAIN2, NMT1, NNMT, OBSL1, OIP5, OR1G1, PEG10, PFDN5, PIH1D1, PPM1H, PPP2R5A, PRKCH, PTGS1, RNPEPL1, RPS12, RUNX2, SERPINH1, SH2B1, SIRPB1, SRD5A1, TCF15, TYMS, UBE2N, VCP, ZNF654, ZNF91

Column: mmc2.xlsx-StemCell_Genesets_2018-Unnamed_166
Caption: (Figure S6C). Direct, pairwise comparison of gene set enrichment analysis (Schwarzer et al., 2017) (**Table S3**)  Table S3. Gene Sets for Gene Set Enrichment Analysis
Genes (53): ABCG2, AKR1C3, ALDH3B1, ANXA3, ARMCX2, ARRDC3, ASAP1, BCAS2, C19orf33, CD59, COL4A3, DDX60, DENND2B, DIDO1, DOK2, FAM89A, FOXC2, GAL, HLA-C, HNRNPU, LAT2, MCM5, MECOM, MKX, MYO5B, MYO6, MYOF, NAALAD2, NEO1, NLGN3, NPR3, OGFRL1, OOEP, P2RX7, PAQR5, PCDHA13, PDGFRB, PLEKHA5, POGK, PPP3R1, PRDM16, PRTN3, RPS5, SEMA3E, SFMBT2, SLC1A4, SLC36A4, SMTN, TIMP1, TMEM184C, TUBA4A, U2AF2, VEZT

Column: mmc2.xlsx-StemCell_Genesets_2018-Unnamed_167
Caption: (Figure S6C). Direct, pairwise comparison of gene set enrichment analysis (Schwarzer et al., 2017) (**Table S3**)  Table S3. Gene Sets for Gene Set Enrichment Analysis
Genes (55): ADK, ANXA4, AOC3, ATP6V0A1, BZW1, C6orf141, CAVIN1, CD33, CLEC4E, COL4A5, CPE, DDIT4L, DDX25, DLX2, DPY19L1, EFNB2, ELF1, FAM111A, FAR2, FGL2, FOXD1, FOXJ1, FPR3, FUT4, GAGE1, GALNT13, GNA13, IRF7, LRP2, MCM6, MYL2, OTULINL, PLEKHO1, PLP2, PPAT, PPP4R2, PROSER2, PTN, RPP40, SF1, SGIP1, SHROOM3, SLC22A17, SLC25A5, SNAP23, SPAG5, STUB1, SYNJ1, TCF7L2, TFEC, TGM5, UBE2C, ZNF233, ZNF436, ZNF652

Column: mmc2.xlsx-StemCell_Genesets_2018-Unnamed_168
Caption: (Figure S6C). Direct, pairwise comparison of gene set enrichment analysis (Schwarzer et al., 2017) (**Table S3**)  Table S3. Gene Sets for Gene Set Enrichment Analysis
Genes (55): ADA, ALDH1L2, ARHGEF1, ASRGL1, ATP1B1, CLEC5A, CNN2, DAAM2, DGKH, EIF2B4, EIF4EBP1, FOXD4, FOXJ1, GATM, GCHFR, GPR26, GSTK1, HES7, HIBCH, HPGDS, IL7, KHDRBS3, LARGE1, LCE5A, LIMS1, LTF, MAGED1, MAP6, MIS12, MPEG1, MT1X, NCAPD2, NIBAN2, NME1, NOL3, NUP107, OCRL, PEAR1, PPWD1, REL, RNF24, SH3PXD2A, SLC13A4, SLC25A27, SLC4A1, SNRPE, STRADB, TDRD7, TGFB3, TMEM26, TRIM7, TST, TTC14, UFM1, XKR8

Column: mmc2.xlsx-StemCell_Genesets_2018-Unnamed_169
Caption: (Figure S6C). Direct, pairwise comparison of gene set enrichment analysis (Schwarzer et al., 2017) (**Table S3**)  Table S3. Gene Sets for Gene Set Enrichment Analysis
Genes (52): ADAMTS1, ADHFE1, ADSS1, AP3B1, ARHGEF7, ATF3, ATP6V1B2, AVP, BTG4, CAT, COL2A1, DLL3, E2F5, EIF3I, F13A1, FBL, FCER1G, FGFBP2, FOXE1, GCNT7, GDF3, GNS, GPR12, H3C2, LRP10, MMAA, MMP28, NASP, NR3C2, NTRK2, OPRL1, PHF5A, PROM1, PRPF18, PRR15, PRR16, PTK7, RAPGEF3, S100A10, SAV1, SHISA4, SLC35D1, SLC37A3, SLC43A3, TC2N, TECPR1, TFF2, TIMP1, TLE2, TNFRSF21, VDAC1, WHAMM

Column: mmc2.xlsx-StemCell_Genesets_2018-Unnamed_170
Caption: (Figure S6C). Direct, pairwise comparison of gene set enrichment analysis (Schwarzer et al., 2017) (**Table S3**)  Table S3. Gene Sets for Gene Set Enrichment Analysis
Genes (51): ADAM32, ALX3, ATG2A, CALCA, CCDC28B, CCR9, CTSC, DLX4, DMD, DMPK, FAM171B, FLNA, GNA14, GNAI1, HS3ST4, IL1RAP, LDHB, LOC391322, LRCH2, LRP8, LRRC8C, MARCKS, MCM2, MFSD1, MITF, MKNK2, MMP14, MPP2, MTDH, MUC13, NEK2, NOL4, NUP98, PARM1, PDE4A, PLS1, RIGI, RTKN, SAMHD1, SERF1B, SERPINB2, SLC30A1, SLCO2A1, SMYD3, SPINDOC, THNSL2, TMEM106B, TRDN, TRIM38, USP44, UST

Column: mmc2.xlsx-StemCell_Genesets_2018-Unnamed_171
Caption: (Figure S6C). Direct, pairwise comparison of gene set enrichment analysis (Schwarzer et al., 2017) (**Table S3**)  Table S3. Gene Sets for Gene Set Enrichment Analysis
Genes (54): ABCB4, ABCB7, AGPAT2, AGTR1, AKAP17A, AP3M1, APOE, BCAS2, BIK, CARD9, CCK, CCL27, CCNJL, CHRNA6, CRTAC1, CSTA, CTSA, DAB2IP, DMWD, DSEL, DSG2, DUT, FGR, FOXB1, FOXF2, GFRA1, GHR, GRAP2, HMX3, IFNAR2, IGSF6, MNX1, MRPL57, PDIA5, PIK3R5, PKP2, PUM2, RNASEH2A, RPL31, RSRP1, SLC2A10, SMARCD3, SOX4, SPOPL, SRGAP3, SRSF3, SSR3, SYT12, THY1, TLX1, WDR24, ZKSCAN7, ZNF713, ZW10

Column: mmc2.xlsx-StemCell_Genesets_2018-Unnamed_172
Caption: (Figure S6C). Direct, pairwise comparison of gene set enrichment analysis (Schwarzer et al., 2017) (**Table S3**)  Table S3. Gene Sets for Gene Set Enrichment Analysis
Genes (52): CD9, CHRM3, CNIH3, COL24A1, CRISPLD1, CUL4A, DAB2, DEDD, DMXL2, DOK4, DYNC1LI2, EPOR, EVI5, FCGR2A, FNDC11, FOXL2, GFRA2, H2BC21, HACD1, IL2, INPP5J, ITGAL, IVL, KYNU, LIMK2, MAST4, MCHR2, MMP28, MPPE1, MRPL12, NAA16, NEBL, NETO2, NTN4, PAM, PDE4D, PELI3, PRTN3, PTGER4, RAB37, SERTM1, SIGIRR, SNRNP48, SPINK2, SUV39H2, TCOF1, TINAGL1, TMC2, TMEM127, UBA7, WDR26, ZNF354A

Column: mmc2.xlsx-StemCell_Genesets_2018-Unnamed_173
Caption: (Figure S6C). Direct, pairwise comparison of gene set enrichment analysis (Schwarzer et al., 2017) (**Table S3**)  Table S3. Gene Sets for Gene Set Enrichment Analysis
Genes (51): ABCC1, ATF7IP2, BCAS4, CD14, COL4A5, COL6A2, COLGALT2, CPNE7, DEGS1, DNM1, EMX1, ERCC2, ERG, EXTL2, FCGR2C, FGFR2, FGL1, FOXP2, GNG11, GRM7, HADH, HBA1, HDC, HOXB4, HSCB, IFI6, LYVE1, MERTK, MRPL17, NLRP3, PGCKA1, PKD2, PKIA, PLSCR4, PNP, PTGR2, RABGAP1L, RUVBL1, SNRNP70, SPP1, STEAP4, TFPI, TGFB1, TJP1, TMEM109, TMEM9, TNFSF4, TTC14, TXNRD1, ZBED3, ZNF121

Column: mmc2.xlsx-StemCell_Genesets_2018-Unnamed_174
Caption: (Figure S6C). Direct, pairwise comparison of gene set enrichment analysis (Schwarzer et al., 2017) (**Table S3**)  Table S3. Gene Sets for Gene Set Enrichment Analysis
Genes (49): AKR7A2, ATP1B3, BACH2, CLEC7A, DOCK1, DYNLT5, ECE2, EFHC2, ERC1, FOXQ1, GNAL, GNGT2, GPAT2, H2AJ, HMX3, HSPE1, HYCC2, IL27, IMPDH1, KCNH7, KLRG1, LAPTM4B, LILRA3, MEOX1, MMRN2, MRPL18, NFIB, P3H3, PFN2, PHTF2, PNLIPRP3, PSAP, RAB38, RAD9B, RO60, ROBO1, SAXO6, SMPDL3B, SPO11, SPSB4, STAP2, TBC1D24, TMTC4, TRIM58, TSPAN15, UBE2E2, VBP1, WT1, ZNF528

Column: mmc2.xlsx-StemCell_Genesets_2018-Unnamed_175
Caption: (Figure S6C). Direct, pairwise comparison of gene set enrichment analysis (Schwarzer et al., 2017) (**Table S3**)  Table S3. Gene Sets for Gene Set Enrichment Analysis
Genes (52): ABCB1, ACAD8, ADAM8, ASB11, CD163, CFAP276, CIDEA, CREG1, DDAH2, DHCR7, DNAAF11, DOCK7, DUSP16, EEF2, FANCB, FRAS1, GFOD1, GPC4, GPR87, H1-0, HERPUD2, IFI35, IQGAP2, ITGA11, KCNT2, LYSMD1, MAT2A, MDH1B, MED12L, METTL21A, MRPL36, NFE2, NRBF2, NXT1, PABPC1, PARM1, PDE2A, PDGFRB, PEBP1, PRKCD, RALB, RBP1, RSU1, S100A11, SRSF5, STING1, SYDE1, SYT11, TCEAL1, TMEM129, WNT10B, ZNRD2

Column: mmc2.xlsx-StemCell_Genesets_2018-Unnamed_176
Caption: (Figure S6C). Direct, pairwise comparison of gene set enrichment analysis (Schwarzer et al., 2017) (**Table S3**)  Table S3. Gene Sets for Gene Set Enrichment Analysis
Genes (49): ACYP1, ANTXR2, ATP2A3, BEX4, CD1E, CD4, DEFB128, DNAJB14, DOK7, DTYMK, EAF2, EFNA1, FPGS, FRZB, GALNT7, GAST, GPM6B, GPR85, GRPEL2, IGSF3, IL36R, IRX4, ISG15, KBTBD8, LRRTM2, MCAM, MCF2, MOBP, MRPL49, NOXO1, NREP, PPIF, PTHLH, RANBP2, RANBP6, REEP5, S100A8, SAMSN1, SCRIB, SLA2, SRSF6, SULT1A1, SWAP70, TBC1D4, TMEM50B, TNFAIP2, TNFRSF9, TRIM65, ZDHHC15

Column: mmc2.xlsx-StemCell_Genesets_2018-Unnamed_177
Caption: (Figure S6C). Direct, pairwise comparison of gene set enrichment analysis (Schwarzer et al., 2017) (**Table S3**)  Table S3. Gene Sets for Gene Set Enrichment Analysis
Genes (51): ADGRG6, BET1, CD8A, CKAP2L, CNTNAP1, DNPH1, DUOXA1, DYNC2LI1, DYNLT5, EGR3, FAM174A, FZD1, GPM6A, GUCY1A1, HSPA1A, IGLL5, INF2, ITGB2, JMJD7-PLA2G4B, KIF27, KLHDC3, LY9, MAGEB2, MARVELD2, MATN4, MRPL50, NBEA, NCK2, NDC80, NPR3, PABPC4L, PCDHA7, PCMTD2, PDE9A, PRDX1, PRR15, PTGS1, RANBP9, RCAN2, SAT1, SLC35F3, SLC40A1, SOX8, SPTLC3, SRD5A3, SRRM3, STK25, STK32C, TBL3, TTF2, VKORC1

Column: mmc2.xlsx-StemCell_Genesets_2018-Unnamed_178
Caption: (Figure S6C). Direct, pairwise comparison of gene set enrichment analysis (Schwarzer et al., 2017) (**Table S3**)  Table S3. Gene Sets for Gene Set Enrichment Analysis
Genes (51): ACSF2, ARHGEF35, ATP6V0A4, CCDC15, CCND1, CDK14, CDK5R1, CENPV, CFAP263, DSE, FARP1, FLT3, FZD2, GATA2, GBP7, GPR63, HLA-DQB1, HLF, IQCB1, ISYNA1, KCNAB1, KCNK5, LAMC2, LIN7A, LTB4R, LTBP3, LY6K, MAST1, MLNR, MRPS12, OR5M9, PBLD, PDE4DIP, PECAM1, PRC1, PTGER2, RECQL, SEMA3A, SERF1B, SPINT2, STIM1, SUMO1, SYNE1, TAF4B, THY1, TRIM23, TRRAP, TSPAN8, TSPO, UQCC4, ZIC4

Column: mmc2.xlsx-StemCell_Genesets_2018-Unnamed_179
Caption: (Figure S6C). Direct, pairwise comparison of gene set enrichment analysis (Schwarzer et al., 2017) (**Table S3**)  Table S3. Gene Sets for Gene Set Enrichment Analysis
Genes (52): ACBD3, ATP5F1B, C1D, CCDC9B, CDK1, CNRIP1, COCH, CTTN, DGKI, DTX1, EFNB1, FLRT1, FTH1, FZD8, GNL3, HCLS1, IL21R, IL6ST, ITPKA, LAPTM5, MAPRE2, MDFIC, MRPS28, MTF2, NUMA1, PARD3, PARP12, PBX1, PDCD2L, PPM1B, PSMG1, QRFP, RAP1A, RERE, REV3L, RGS9BP, SEC14L1, SERPINB8, SHCBP1, SIGLEC16, SMN1, SPTLC1, STK32B, TAF1D, TES, TIMP1, TJP2, TMEM14A, TSLIG3B, UBE3D, VCX3B, ZBTB46

Column: mmc2.xlsx-StemCell_Genesets_2018-Unnamed_180
Caption: (Figure S6C). Direct, pairwise comparison of gene set enrichment analysis (Schwarzer et al., 2017) (**Table S3**)  Table S3. Gene Sets for Gene Set Enrichment Analysis
Genes (52): ACSL1, ADGRV1, ALYREF, ATG16L1, CCDC88B, CD302, CDC50B, CFDP1, CLDN5, DNAH5, DOK3, DTX4, EFNA1, ELOB, FADS3, FOSB, GAB1, GATA1, H2AC18, KIT, LYSMD2, MAPK12, MFSD2B, MRPS30, MTURN, MUC1, MYD88, MYRF, NFIB, NTRK2, NUDT11, PARP14, PLEKHA5, PLXND1, PRX, RAD18, RHAG, RNF32, SH3BP4, SRSF8, ST6GALNAC2, SUV39H1, TBC1D12, TCEAL9, THBS1, TLR3, TRIM34, TTC8, UPF2, VAT1, VPS13A, ZNF681

Column: mmc2.xlsx-StemCell_Genesets_2018-Unnamed_181
Caption: (Figure S6C). Direct, pairwise comparison of gene set enrichment analysis (Schwarzer et al., 2017) (**Table S3**)  Table S3. Gene Sets for Gene Set Enrichment Analysis
Genes (52): AIP, ANKRD28, ANXA10, ANXA5, BFAR, CACNB2, CBR3, CER1, CXCL12, DUSP3, FGR, GABRA1, GNL3, GOLGA2, GRAMD1C, HNF1B, IFI44, KAZALD1, KCNN4, MAGEE1, MAN1C1, MAPRE2, MED12, MSH4, NWD1, OSER1, PHACTR1, PNP, PRRG3, QTRT2, RAD54L, RIOK3, SELENON, SEMA4A, SLC2A1, SLC6A3, SMOX, SPTLC1, SRC, STK17B, SUCO, TBKBP1, TEAD4, TMEM176A, TRIM14, TSPYL5, UCP1, USP38, VPS72, XTBD1, YPEL2, ZFAND6

Column: mmc2.xlsx-StemCell_Genesets_2018-Unnamed_182
Caption: (Figure S6C). Direct, pairwise comparison of gene set enrichment analysis (Schwarzer et al., 2017) (**Table S3**)  Table S3. Gene Sets for Gene Set Enrichment Analysis
Genes (48): BIRC5, CALR, CEP63, CHRDL1, CTHRC1, DUSP9, FAM219B, FRAT2, GAD2, GCA, HK1, HLA-DMA, HPN, HPSE, IFIT3, ITM2A, JAZF1, KNTC1, LGALSL, LYZL4, MECOM, MSH6, MTHFD1, MYF6, NARS2, NCAPH, NME5, NR3C1, OCLN, OR8D1, PAX3, PDLIM5, PELO, PIK3C2G, POGLUT2, POU5F1, RNF115, RPS27L, RRBP1, RUNDC1, SEC14L5, SLIT1, SPIC, TGFB1I1, TMEM176B, UTRN, VEZT, XPR1

Column: mmc2.xlsx-StemCell_Genesets_2018-Unnamed_183
Caption: (Figure S6C). Direct, pairwise comparison of gene set enrichment analysis (Schwarzer et al., 2017) (**Table S3**)  Table S3. Gene Sets for Gene Set Enrichment Analysis
Genes (49): ABCC5, AFF3, BLOC1S6, CCNB1, CD14, CNST, DCAF12L1, DKK2, DNAJC12, DPY19L2, EFNA3, ETV5, FAM110C, FOXO3, GABBR1, GADD45G, GJA5, GLMP, GREM1, GRIP2, HIF3A, IL6ST, IRF8, KITLG, LMTK2, LRCH2, LYST, MTHFD1L, NUDT3, PARD3B, PARP12, PCNA, PDC, PIK3C2A, PLEKHG3, PLK2, RNF125, RPS7, S100A6, SP110, TLCD1, TMEM178A, TMEM255A, TRIM21, TRIM36, VANGL1, VAT1, ZFP36L1, ZMYM3

Column: mmc2.xlsx-StemCell_Genesets_2018-Unnamed_184
Caption: (Figure S6C). Direct, pairwise comparison of gene set enrichment analysis (Schwarzer et al., 2017) (**Table S3**)  Table S3. Gene Sets for Gene Set Enrichment Analysis
Genes (50): BGN, CD151, CTSA, DENND6B, ERMP1, F2, FAM209A, FAM43A, FBLN1, FBXO30, FPR1, GATA3, GLIS2, GNA13, GPR137B, HAS3, ICAM3, IGLL1, IL7, LPAR2, LRRTM4, LY6G6D, MMP3, MUS81, MYO5C, NCAPH2, NUP35, OAS2, ONECUT2, PACC1, PEBP1, PER3, PIM2, PIP4K2A, PLSCR2, PPP2R5C, RNF138, RPUSD3, RRAGD, SHC1, SLC32A1, SLC35G2, SLTM, SMARCA1, SOX7, STARD13, TCF7L1, TIAM1, TMTC4, TNXB

Column: mmc2.xlsx-StemCell_Genesets_2018-Unnamed_185
Caption: (Figure S6C). Direct, pairwise comparison of gene set enrichment analysis (Schwarzer et al., 2017) (**Table S3**)  Table S3. Gene Sets for Gene Set Enrichment Analysis
Genes (48): ACAA2, ADCY3, ADCY9, ARHGAP21, BCAS4, BRWD1, CALD1, CCND3, CITED2, CLIP3, CPM, EPB41L4A, FAAP20, FBXO5, GATA4, GCM2, GRTP1, HGF, ITM2A, ITPK1, LIPA, LTB, LUZP1, MRTO4, MUTYH, MYBL1, PABPC1L2A, PBX1, PCTP, PLXNA4, PPP1R3B, PSMB6, PSMD10, PSMG1, PYGO2, RNF169, RSBN1L, SGK1, SHD, SLC25A30, TMEM237, TMEM37, TNFSF4, TRMT11, UNC13A, VAV3, VPREB3, ZBTB8A

Column: mmc2.xlsx-StemCell_Genesets_2018-Unnamed_186
Caption: (Figure S6C). Direct, pairwise comparison of gene set enrichment analysis (Schwarzer et al., 2017) (**Table S3**)  Table S3. Gene Sets for Gene Set Enrichment Analysis
Genes (51): ABCC4, ADCY8, ADD2, ALCAM, ANP32A, BCL6, BPGM, CPPED1, CSTF2T, CTSO, DPP4, EIF2S2, ENDOG, ERAL1, FAM110A, GATA5, GKN1, HLA-DPA1, HLX, HYLS1, IFT81, IGFBP3, IMPG1, ITM2C, KLK4, LOX, LRFN5, LRTOMT, LTBP4, MECOM, MINPP1, MYO1G, NEK5, NR2C1, NXPE3, PGK1, POU6F1, QSER1, RGS2, RNF208, SGCB, SLC22A3, SLC38A12, SSR1, TAF1, TMEM37, TNIP2, TSC22D3, XAF1, ZNF460, ZWINT

Column: mmc2.xlsx-StemCell_Genesets_2018-Unnamed_187
Caption: (Figure S6C). Direct, pairwise comparison of gene set enrichment analysis (Schwarzer et al., 2017) (**Table S3**)  Table S3. Gene Sets for Gene Set Enrichment Analysis
Genes (51): ACSL1, ANXA3, CD320, CDK14, CEACAM6, CEP112, CSRP1, CST7, CTDSPL, DACH2, DEDD, DNAAF3, DPYSL5, EBF1, FRY, GATA6, GBP2, HLF, HMX3, HNRNPA2B1, IFIT1, LRRN2, LSM5, MBNL2, MED15, MED21, MSRB3, NACA, NDST2, OASL, OBI1, OSBPL3, PARD3B, PPP1R14A, PRPS1, RBM11, RELN, RFC4, RHOC, SCRN1, SLC16A9, SLC25A4, TEX14, TMSB10, TNFSF15, TNFSF8, TNNI3, UCHL1, USP10, ZDHHC22, ZNF709

Column: mmc2.xlsx-StemCell_Genesets_2018-Unnamed_188
Caption: (Figure S6C). Direct, pairwise comparison of gene set enrichment analysis (Schwarzer et al., 2017) (**Table S3**)  Table S3. Gene Sets for Gene Set Enrichment Analysis
Genes (52): AFTPH, ANKRD55, ASPH, BLNK, CA13, CARMIL1, CCNC, CD1D, DAB2, DMRT2, DSP, ECHDC2, GBF1, GNAI1, GRP, HMCN1, IL18, LILRB4, LPXN, LXN, MOSPD2, MRC2, NAA16, NR4A2, NUCLEOLIN, P3H2, PEG3, PILRA, POLR3H, PPP1R16B, PRAMEF12, PRKACB, PROK2, PSMB9, RNASET2, RNF128, SCML1, SEL1L3, SERTM1, SFRP2, STX16, STXBP6, SUSD4, TNS4, TRIM47, TRIM6, UGP2, UPK3A, USP46, XRCC4, ZDHHC5, ZNF175

Column: mmc2.xlsx-StemCell_Genesets_2018-Unnamed_189
Caption: (Figure S6C). Direct, pairwise comparison of gene set enrichment analysis (Schwarzer et al., 2017) (**Table S3**)  Table S3. Gene Sets for Gene Set Enrichment Analysis
Genes (50): ATP12A, CCDC112, CDH6, CDKN1A, CEBPE, CGNL1, COL4A1, DDX3Y, DENND2C, DLX2, EXO5, FBXO21, FLT3, FMNL1, FOXA3, FOXD4L1, GBX2, GPR161, HOMER2, ICAM1, LAMP2, LGMN, LRP4, MTFP1, NAA16, NDOR1, NLGN3, NOL4, OR6X1, PGAP1, PPM1M, PRAMEF17, PSMB7, PTP4A3, RIMBP3B, RUNX2, SEPHS2, SH3RF1, SPON2, SUSD2, TBX5, TREM2, TRPC1, TSLP, UBTD1, USP44, VASH2, WASHC4, XPNPEP2, ZP3

Column: mmc2.xlsx-StemCell_Genesets_2018-Unnamed_190
Caption: (Figure S6C). Direct, pairwise comparison of gene set enrichment analysis (Schwarzer et al., 2017) (**Table S3**)  Table S3. Gene Sets for Gene Set Enrichment Analysis
Genes (51): ACP5, ADCY6, ANKRD6, BDH2, BNIPL, CAMK2N1, COL4A2, ERLIN1, ERLIN2, F11R, FAM111A, FIGNL1, FKBP5, GAR1, GCA, GDF6, HACD4, HMOX1, HOXA5, HOXD13, JUP, KIF16B, KLRF1, LOXL2, MYEOV, NDUFA13, OR1J2, OR2D2, PHF20L1, PIH1D1, PIK3R1, PRKAR1B, PRMT2IP, PTH2, PTPRT, S1PR3, SEMA3C, SIK1, SIX5, SNX17, SPIB, SUCO, SUN3, THOC6, TMEM97, TRIP6, TSC22D1, TUBB4A, VEGFC, VWDE, ZNF76

Column: mmc2.xlsx-StemCell_Genesets_2018-Unnamed_191
Caption: (Figure S6C). Direct, pairwise comparison of gene set enrichment analysis (Schwarzer et al., 2017) (**Table S3**)  Table S3. Gene Sets for Gene Set Enrichment Analysis
Genes (53): ACY1, ADK, AEBP1, AKR1C3, AP1S2, ARID2, BCAS2, CD53, CD8B, CHD1, CLCN7, COL12A1, COMTD1, CRACR2B, FAM107A, GDF7, KIF3C, KIF4A, KIRREL3, LMX1B, LRRC71, LUZP4, MIDN, MYEOV, NDUFS1, NEFM, NIP7, PER3, PHGDH, PLAAT1, PLEKHA6, PNMA6A, POLB, PRPH2, RANBP2, RAPGEF2, RIMBP3, RNF128, SAMD12, SIN3A, SLC52A3, SPIN4, TFDP1, TIMCC, TMEFF1, TMPO, TRAPPC5, TTC21B, TUFT1, UBASH3A, VRK2, ZHX3, ZNF514

Column: mmc2.xlsx-StemCell_Genesets_2018-Unnamed_192
Caption: (Figure S6C). Direct, pairwise comparison of gene set enrichment analysis (Schwarzer et al., 2017) (**Table S3**)  Table S3. Gene Sets for Gene Set Enrichment Analysis
Genes (53): ADSS1, ARSG, BCAS4, C17orf78, CCNB1, CD36, CEACAM8, CETN3, CTSC, FCGRT, GABRA2, GDNF, GNAI1, GPC4, GSTA4, H2AC16, HOXB5, HSPA4L, ILDR2, INPP4B, IRX3, KNSTRN, LAIR2, LGALS8, LIPG, LMAN1, LRP1, MFGE8, MR1, MREG, NDUFS6, NECAB2, NFKBIL1, PALD1, PDLIM7, PKD2, PPP1R15B, PRMT1, PTEN, RAB34, RAB35, RNF34, RPLP1, RPP30, SLC16A6, SLC25A48, SLC6A1, SORBS2, STOM, TXNDC5, UBA7, WSCD2, ZNF704

Column: mmc2.xlsx-StemCell_Genesets_2018-Unnamed_193
Caption: (Figure S6C). Direct, pairwise comparison of gene set enrichment analysis (Schwarzer et al., 2017) (**Table S3**)  Table S3. Gene Sets for Gene Set Enrichment Analysis
Genes (48): ATP2C1, AURKB, AXL, BBLN, BNIPL, BTBD3, CAMK2N2, CAVIN2, CENPE, CP, DKK3, EFNA3, EMX2, GFRA1, HTR1D, KIAA0825, LHFPL6, LHX5, LHX9, MAD2L1, MBNL1, MEST, MMP15, MPZL2, MRPL39, MRPL41, MSX2, NEK8, NIPAL1, NUP50, PTPRK, RIMBP3B, RSAD2, SLA2, SLC11A1, SLC35A3, SLIT3, SMIM24, SSX2IP, TAF5, TGFB1, TIFAB, TLE5, TRAPPC12, UPP1, USP27X, VWF, ZNF205

Column: mmc2.xlsx-StemCell_Genesets_2018-Unnamed_194
Caption: (Figure S6C). Direct, pairwise comparison of gene set enrichment analysis (Schwarzer et al., 2017) (**Table S3**)  Table S3. Gene Sets for Gene Set Enrichment Analysis
Genes (49): ALKAL1, ALOX5AP, ATP5F1A, CAMK1D, CDKN2D, CEP85L, CH25H, CLEC9A, COL10A1, CREM, CXorf38, CYBA, DDT, DDX60L, DGKG, EFNB3, EVI2A, FBLN2, GFRA2, GSN, HSPB1, HTR3A, LHX6, MAPK6, N4BP2, NEXN, NFAM1, NFE2L1, PDE4DIP, PLD3, PRDM5, PTPN14, PTPRZ1, RASGRP3, RECK, SIM1, SLC24A4, SLC7A3, ST6GALNAC4, SULT1A1, TDP1, TIMM8B, TNIK, TPK1, USP10, VASN, ZC2HC1A, ZNF185, ZP3

Column: mmc2.xlsx-StemCell_Genesets_2018-Unnamed_195
Caption: (Figure S6C). Direct, pairwise comparison of gene set enrichment analysis (Schwarzer et al., 2017) (**Table S3**)  Table S3. Gene Sets for Gene Set Enrichment Analysis
Genes (48): ABCF1, ACSL6, BCL11A, BMERB1, CAVIN1, CCL20, CCNG1, CDC20, CDCP1, DHRS12, DSC3, ELF4, EPHB1, GHSR, GK, HAUS4, IDS, IFNE, IL1RN, ITFG1, JAM3, KLHL23, LAIR2, LHX4, MAB21L2, MARS2, NAPRT, NBL1, NEURL1, NFKBIL1, NUP42, OCIAD1, PBK, PGAP3, PLA2G7, PLS3, RAB30, RPS21, SAXO6, SELENOK, SMG1, SPATA6, TBX2, TGFBRAP1, TNFAIP6, VILL, ZCCHC3, ZMYM5

Column: mmc2.xlsx-StemCell_Genesets_2018-Unnamed_196
Caption: (Figure S6C). Direct, pairwise comparison of gene set enrichment analysis (Schwarzer et al., 2017) (**Table S3**)  Table S3. Gene Sets for Gene Set Enrichment Analysis
Genes (45): ACAD9, ACSS3, ADCYAP1, APOOL, ARGLU1, BATF3, COA3, CRISPLD1, CXCL3, DIPK1B, DKKL1, DPYD, ESCO1, F7, FILIP1, FNDC5, IGF1R, KCNV1, LDAF1, LHX2, LPAR6, LSM14B, MED16, MRC2, MTF2, NFYC, OAF, OAS3, PASK, PCTP, PFN2, PLCG1, RAB6B, RALB, S100Z, SELENOP, SLC4A10, SNAPC3, TLCD1, TNFSF13, TRH, TRPC6, TSEN2, WARS1, WDFY1

Column: mmc2.xlsx-StemCell_Genesets_2018-Unnamed_197
Caption: (Figure S6C). Direct, pairwise comparison of gene set enrichment analysis (Schwarzer et al., 2017) (**Table S3**)  Table S3. Gene Sets for Gene Set Enrichment Analysis
Genes (47): ACOT7, ARHGAP6, BLM, BMP1, CAPG, CARHSP1, CD83, CENPI, CIAO2A, CLEC10A, CNN1, CRHBP, DCANP1, F11R, FAM89A, GIMAP1, GLRX, GNA13, GNAL, GUCY2D, HIP1, IGFBP3, LHX1, LHX2, LYSMD2, MPP7, NBEA, NEBL, NMD3, NRARP, PDGFD, PHACTR4, PNMA8A, PNN, PRKCE, PRKX, PSAP, RASSF10, RFX2, SAMD13, SAXO6, SCML1, SENP1, SP2, TCF20, TGFB1I1, TMF1

Column: mmc2.xlsx-StemCell_Genesets_2018-Unnamed_198
Caption: (Figure S6C). Direct, pairwise comparison of gene set enrichment analysis (Schwarzer et al., 2017) (**Table S3**)  Table S3. Gene Sets for Gene Set Enrichment Analysis
Genes (49): ACP6, ALG1, ASAP1, CALML4, CDC25B, CDC7, CLEC7A, CNTNAP3, COL5A1, CRTAC1, DDX51, DEPP1, DGCR2, EMX2, FFAR4, FOXA2, GIT2, GJA1, GZMA, HEXB, IGFBP5, IGLL1, ITGA9, ITGAV, LHFPL2, MPP7, NIP7, NME2, PANX1, PPIL6, PPM1J, RAB13, RD3, RPL27A, RPS7, SCT, SDHB, SDR9C7, SLCO3A1, SPG11, SRFBP1, STAG2, STEAP4, THY1, TMED7, TTC13, WSB1, XK, ZHX2

Column: mmc2.xlsx-StemCell_Genesets_2018-Unnamed_199
Caption: (Figure S6C). Direct, pairwise comparison of gene set enrichment analysis (Schwarzer et al., 2017) (**Table S3**)  Table S3. Gene Sets for Gene Set Enrichment Analysis
Genes (46): ABI3BP, ADGRA2, ANTXR1, ARHGEF18, BAX, CALHM6, CCDC9B, CDT1, CRISPLD2, CRYBB2, CUX1, DEK, DUSP6, DUT, IFRD2, IKZF3, ILDR2, KL, LGR6, LY6S, MKX, MVK, NEO1, NPTXR, PDK1, PENK, PER3, PPARGC1A, RAB6C, REC8, RNF149, RPP40, SELENOW, SETD7, SIPA1L1, SLC8A3, SRR, TMEM106B, TNNI2, TRAPPC3, TUBA4A, ZBED3, ZBED6, ZIK1, ZKSCAN1, ZNF85

Column: mmc2.xlsx-StemCell_Genesets_2018-Unnamed_200
Caption: (Figure S6C). Direct, pairwise comparison of gene set enrichment analysis (Schwarzer et al., 2017) (**Table S3**)  Table S3. Gene Sets for Gene Set Enrichment Analysis
Genes (48): ADNP2, AMY1A, ANKRD27, ARMCX1, BID, CBR3, CD2, CD300LF, CXCL8, CYTH4, DBI, DNAAF8, EGR2, GABARAPL2, GART, GCOM1, GJD2, GPC5, GPR150, GSTA4, HEXIM1, JUN, JUNB, LAMTOR4, LEMD1, LRIG1, LRRC34, MAGED2, MMP16, NOP56, OR1L6, PFKL, PLCXD1, PSMA5, RBM7, RGMB, RHOC, RRAD, SGPL1, SLC16A14, SLC7A3, SPIN1, SRRM2, TARS2, TK2, WLS, ZDHHC1, ZNF705G

Column: mmc2.xlsx-StemCell_Genesets_2018-Unnamed_201
Caption: (Figure S6C). Direct, pairwise comparison of gene set enrichment analysis (Schwarzer et al., 2017) (**Table S3**)  Table S3. Gene Sets for Gene Set Enrichment Analysis
Genes (44): ARHGEF28, ASGR1, CATSPER1, CENPM, CHRNA3, CSK, DNAJC16, DUOX2, EID2, EVA1C, EXOC6B, FIS1, GAR1, GATA2, GPR50, H2AC13, HLA-DMA, HYPK, ILDR2, KANK1, LCP2, MAPK7, MBNL2, MTARC1, MTHFD2L, NENF, NWD1, PRDX1, PSAT1, PTGS2, RELB, REXO2, RUVBL2, SPRR1A, SSBP2, STAT6, TDRD1, TFAM, TMEFF1, TNFAIP3, UBE2C, YPEL5, ZFC3H1, ZNF438

Column: mmc2.xlsx-StemCell_Genesets_2018-Unnamed_202
Caption: (Figure S6C). Direct, pairwise comparison of gene set enrichment analysis (Schwarzer et al., 2017) (**Table S3**)  Table S3. Gene Sets for Gene Set Enrichment Analysis
Genes (40): AAK1, ADA2, AGO4, ALDOC, ASCL2, AURKA, C1S, CCR1, CCR2, CCSER1, CD9, CGRRF1, DNAJB9, DRC11, EIF4EBP1, ENSA, FBP1, FBXO46, FNTB, GEMIN7, GRID1, GUCY1A1, GUCY1B1, H2BC21, LBX1, LPIN1, MIF, NEUROG2, NOLC1, OTUB1, PIGL, RGS1, RYK, SELL, SFTPC, SLC22A15, SLC30A5, STX16, UBE2C, ZFP69

Column: mmc2.xlsx-StemCell_Genesets_2018-Unnamed_203
Caption: (Figure S6C). Direct, pairwise comparison of gene set enrichment analysis (Schwarzer et al., 2017) (**Table S3**)  Table S3. Gene Sets for Gene Set Enrichment Analysis
Genes (40): ADGRA2, AGO4, BLMH, CAMKK1, CBX5, CISH, CNN3, CRELD1, CXCR3, DGKD, ELL2, GCNT2, GPR6, GRIK2, HLA-DPA1, HSPA5, HYAL3, IQGAP2, LAMA5, LEF1, MMP1, NCF2, NOP10, NPM1, PSMD12, PTRH1, PYHIN1, RIPPLY3, ROCK2, RSPO1, SYNCRIP, SYNGR1, THUMPD2, TM6SF2, TMEM41A, TPM3, TRAPPC2L, WDR74, ZC2HC1A, ZNF827

Column: mmc2.xlsx-StemCell_Genesets_2018-Unnamed_204
Caption: (Figure S6C). Direct, pairwise comparison of gene set enrichment analysis (Schwarzer et al., 2017) (**Table S3**)  Table S3. Gene Sets for Gene Set Enrichment Analysis
Genes (39): ADSS1, AK2, ARHGEF17, ATP1B3, CCR7, CNKSR3, COL16A1, CTPS2, DAPK1, EMILIN2, FABP5, FEV, FREM1, GGA1, GIMAP7, GRIN2A, GSDMA, HOXC11, IRF4, ITGB1BP1, KIAA0513, LAD1, MSN, NT5C3A, PPP2R3B, RAI14, RHBDF1, RIMBP3B, RORA, RORC, SCML2, SLC16A9, SUPT5H, TERF2IP, TGIF2, TIMM44, TMEM140, TMEM200A, ZFHX3

Column: mmc2.xlsx-StemCell_Genesets_2018-Unnamed_205
Caption: (Figure S6C). Direct, pairwise comparison of gene set enrichment analysis (Schwarzer et al., 2017) (**Table S3**)  Table S3. Gene Sets for Gene Set Enrichment Analysis
Genes (40): ANKRD6, CAMK4, CDK5RAP2, CREB1, CSNK1D, DHCR7, DKKL1, DLX4, DRC11, ENAH, ERICH5, GRM6, HDC, HLF, ITM2A, JUNB, KLHDC8A, LZTFL1, MBD5, MED14, MOK, MYEF2, MYO1F, NMI, NUP50, PHLDB2, RIPK2, RNASE2, RPRM, RYBP, SAMSN1, SLC22A17, SULF2, SYPL1, SYT10, TET2, TEX19, TMPRSS11D, VMP1, ZIC3

Column: mmc2.xlsx-StemCell_Genesets_2018-Unnamed_206
Caption: (Figure S6C). Direct, pairwise comparison of gene set enrichment analysis (Schwarzer et al., 2017) (**Table S3**)  Table S3. Gene Sets for Gene Set Enrichment Analysis
Genes (38): ANGPTL1, ASXL1, CCND2, CDKN2C, CLEC12A, COL3A1, CPVL, CXCL2, CYP26A1, DAPP1, DHX38, DMWD, ENTPD3, GRM8, HABP4, HK3, IARS1, INSM2, ITPR1, KIRREL2, KNTC1, MAGEH1, MRPS18B, NPL, NUTF2, PARVB, PGLYRP1, PLCB1, PROM1, RCBTB2, RUNX1, SLC35E1, TEX2, TFPI, TIMELESS, TPGS2, UNC5CL, ZFR2
